Source: Rummagene, which extracts columns of genes from supplementary tables. Genes are given as human symbols even where the study used another organism, and not in the table's order.

Genes (10): CCR2 CD19 CD40 CD80 CD86 CSF1R CX3CR1 MRC1 PDPN PTPRC
Column: DataSheet1.pdf-0-Marker

Paper: PMC11442383
